Source: Rummagene, which extracts columns of genes from supplementary tables. Genes are given as human symbols even where the study used another organism, and not in the table's order.

Genes (1661): A1BG, A1CF, A2M, A4GALT, AADAC, ABCA1, ABCA10, ABCA2, ABCA3, ABCA6, ABCA9, ABCB11, ABCB4, ABCC2, ABCC6, ABCD2, ABCG5, ABCG8, ABHD1, ABLIM1, ABO, ACAA1, ACAD10, ACKR2, ACMSD, ACO1, ACOT12, ACOT6, ACOX2, ACP2, ACSL5, ACSM1, ACSM2B, ACSM3, ACVR1B, ADAM12, ADAM19, ADAM22, ADAM23, ADAR, ADCY2, ADCY8, ADD2, ADGRB1, ADGRB3, ADGRG1, ADH1C, ADH4, ADIPOR2, ADK, ADORA1, ADRA1A, ADRA2C, ADRB2, ADTRP, AFAP1L2, AFM, AFMID, AGMAT, AGO3, AGT, AGTR1, AGXT, AGXT2, AHCY, AHNAK, AHSG, AJUBA, AK2, AKAP13, AKAP6, AKR1C3, AKR1C4, AKR1D1, AKT2, ALAS1, ALB, ALDH1A1, ALDH1L1, ALDH8A1, ALDOB, ALLC, ALOX15B, ALPL, ALS2CL, AMBP, AMER2, AMY2B, ANG, ANGPTL3, ANGPTL4, ANGPTL8, ANK2, ANKRD33, ANKRD66, ANKS1B, ANKS4B, ANO4, ANO5, ANO7, ANO8, ANP32A, ANP32B, ANPEP, ANXA4, AOC1, AOC3, AP5S1, APBA2, APBB1, APC2, APCS, APELA, APLP1, APOA2, APOA4, APOA5, APOB, APOBEC2, APOC2, APOC3, APOC4, APOF, APOH, APOL3, APOM, AQP8, AQP9, AREL1, ARG1, ARHGAP23, ARHGAP24, ARHGAP29, ARHGAP33, ARHGAP39, ARHGEF10L, ARHGEF19, ARHGEF2, ARHGEF28, ARHGEF38, ARHGEF5, ARHGEF6, ARHGEF7, ARPC1B, ARSG, ARSL, ART3, AS3MT, ASAH2, ASB5, ASGR1, ASGR2, ASIC2, ASPA, ASPG, ASPH, ASPSCR1, ASS1, ATCAY, ATL1, ATP10B, ATP1A3, ATP1B3, ATP23, ATP2B2, ATP2B4, ATP4A, ATP7B, ATP8B1, ATXN1L, ATXN7L1, AZGP1, B3GALT5, BAIAP2L1, BAIAP2L2, BANF2, BAZ2A, BBC3, BBOX1, BCAN, BCAR3, BCL3, BCL9L, BCO2, BCR, BEGAIN, BEND6, BEST1, BFSP1, BHLHA15, BHMT, BLCAP, BLK, BLNK, BLTP3A, BMF, BPIFB2, BRAT1, BRI3, BRINP1, BRINP3, BRSK1, BRSK2, BSN, BTBD10, BTBD17, BTD, C1QTNF1, C1QTNF12, C1QTNF3, C1R, C1RL, C1S, C2, C3, C4A, C4BPA, C4BPB, C5, C6, C8A, C8B, C9, CA5A, CACNA1E, CACNB2, CACNG4, CACNG7, CADM3, CADPS, CAMK4, CAPSL, CAST, CBLC, CBLN3, CBX5, CBY2, CCDC102A, CCDC120, CCDC169, CCDC190, CCDC198, CCDC3, CCDC85C, CCL16, CCL21, CCL26, CCNL1, CD14, CD200, CD4, CD58, CD5L, CD80, CD82, CDA, CDCA2, CDCA7L, CDCP1, CDH1, CDH10, CDH11, CDH13, CDH15, CDH17, CDH19, CDH20, CDH22, CDH5, CDH6, CDH8, CDK2AP1, CDK3, CDO1, CDON, CEBPB, CELF3, CELF4, CELF6, CELSR3, CEP170B, CERCAM, CERS1, CES1, CES3, CFAP100, CFAP161, CFB, CFD, CFH, CFHR5, CFI, CGN, CHCHD10, CHD9, CHIA, CHKA, CHN2, CHST13, CIAO3, CIDEA, CIDEB, CLASP2, CLCN3, CLDN11, CLDN14, CLDN19, CLDN2, CLDN20, CLDN3, CLDN4, CLDN7, CLEC10A, CLEC1B, CLEC2B, CLEC7A, CLXN, CMC1, CMIP, CMKLR2, CMTM5, CMTM7, CNKSR1, CNKSR2, CNOT9, CNST, CNTN1, CNTN2, CNTNAP4, COA8, COBLL1, COG7, COL28A1, COL8A2, COL9A2, COPZ2, CORO1C, CPB2, CPE, CPLX4, CPN1, CPN2, CPNE2, CPS1, CPSF4L, CPT1A, CPT2, CRACR2A, CRB3, CRCP, CREB3L3, CREM, CRMP1, CRP, CRYBG2, CS, CSDC2, CSGALNACT1, CSMD1, CSMD2, CSMD3, CSRNP3, CTDSP1, CTDSPL, CTNNA2, CTNNA3, CTNND2, CTXND1, CUL4B, CXCL3, CYP19A1, CYP1A1, CYP1A2, CYP26A1, CYP2B6, CYP2C18, CYP2C19, CYP2E1, CYP39A1, CYP3A4, CYP3A5, CYP4A11, CYP4F2, CYP4V2, CYP7A1, CYP8B1, DAG1, DAO, DAZL, DCAF8, DCC, DCDC2, DCT, DCTN1, DDC, DDOST, DDT, DEFB124, DENND2C, DGKI, DGKZ, DHH, DHRS3, DHRS7, DICER1, DIO1, DIRAS1, DISP3, DLG2, DLG3, DLG5, DMBT1, DMD, DMGDH, DMTN, DNAH9, DNAJC5, DNAJC6, DNASE1L3, DNPEP, DOCK10, DOCK11, DOCK7, DOCK8, DOCK9, DOK4, DPF1, DPP10, DPP4, DPP6, DPP8, DPP9, DPY19L3, DPYS, DPYSL5, DSCAML1, DSG2, DSP, DTHD1, DUS1L, DUSP8, DYNLL2, DYNLRB2, ECI1, ECI2, ECM1, EDEM1, EFNA1, EHF, EIF4G1, ELAVL3, ELF1, ELF3, ELFN2, ELMO1, ELOC, ELOVL2, EML2, ENDOV, ENPEP, ENPP6, ENTPD2, ENTPD5, ENTPD8, ENTREP2, EOGT, EPHA1, EPHB4, EPHX1, EPHX4, EPM2A, EPS8, EPS8L2, ERC1, EREG, ERMN, ERN1, ESRP2, ESRRA, ETS2, ETV3, EVA1B, F10, F11, F11R, F12, F13B, F2, F5, F7, FABP1, FABP7, FADS2, FAH, FAIM2, FAM110C, FAM131B, FAM135B, FAM13A, FAM149A, FAM168A, FAM171A1, FAM171B, FAM222B, FAM234A, FAM3D, FBP1, FBXL16, FBXO32, FBXO40, FCAMR, FCGR2B, FCHO1, FCRLA, FETUB, FEZ1, FFAR2, FGA, FGB, FGD3, FGD4, FGF17, FGFR3, FGFR4, FGG, FGGY, FGL1, FHIP1A, FIBIN, FITM2, FKBP5, FLAD1, FLOT2, FMO1, FMO3, FMOD, FNBP1L, FOLR3, FOSL2, FOXA1, FOXA2, FOXN3, FOXP1, FPGS, FRMD4B, FTCD, FTCDNL1, FTL, FURIN, FUT2, FXYD1, FXYD3, FYB2, FYCO1, G0S2, G6PC1, GABRG1, GALR3, GAMT, GAPDHS, GAR1, GAREM1, GARIN1B, GARNL3, GAS2, GAS7, GATA4, GATA6, GBA3, GC, GCAT, GCGR, GDAP1L1, GDF15, GDPD2, GFAP, GFOD1, GGACT, GGCX, GGT6, GIP, GJB1, GJC2, GK, GLDN, GLRX, GLYAT, GLYATL3, GLYCTK, GNA11, GNA12, GNAT3, GOLT1A, GORASP1, GPLD1, GPM6A, GPM6B, GPR17, GPR19, GPR26, GPR37L1, GPR39, GPRASP1, GPRC5A, GPRC5C, GPRIN2, GRAMD1B, GRAMD1C, GRAMD2B, GRB10, GRB7, GRHPR, GRIA2, GRID2, GRIK2, GRIK3, GRIK5, GRK4, GRM1, GRM3, GRM7, GRTP1, GSDMB, GSE1, GSTA1, GSTA2, GSTA3, GSTA5, GSTT2, GSTZ1, GTF2H2, GTSE1, GUCD1, GUCY1A2, GYS2, HAAO, HABP2, HAGH, HAL, HAMP, HAO1, HAO2, HAPLN1, HAPLN2, HAUS5, HAUS7, HAVCR1, HBA1, HCN2, HDGF, HEBP1, HECW1, HECW2, HEPACAM, HES5, HGD, HHAT, HHEX, HHIPL1, HHLA2, HIBADH, HIPK2, HJV, HLF, HMGCS2, HNF1A, HNF4A, HNF4G, HNRNPF, HOMER2, HOPX, HOXA5, HOXB1, HOXB2, HOXB4, HOXD1, HPD, HPF1, HPN, HPX, HR, HRG, HS3ST3A1, HS3ST5, HSBP1L1, HSD11B1, HSD17B13, HSD17B14, HSD17B2, HSD17B3, HSD17B6, HSF2BP, HTR2B, ID1, IDO2, IFI27, IFI44L, IFITM2, IGF1, IGF2, IGFALS, IGFBP1, IGSF21, IGSF5, IGSF8, IGSF9B, IHH, IKBKG, IL10RB, IL15RA, IL16, IL1R1, IL1R2, IL23A, IL33R, IL7, IL9R, IMPA1, IMPA2, INF2, INHBA, INHBC, INHBE, INIP, INMT, INPP1, INPP5F, IQGAP2, IQSEC1, IQSEC2, IRF2, IRF5, ISOC2, IST1, ITGA9, ITGAL, ITGB3, ITGB5, ITIH1, ITIH2, ITIH3, ITIH4, ITM2B, ITPRID1, IYD, JAK3, JAKMIP2, JAKMIP3, JOSD2, KALRN, KANK1, KAZN, KCNA2, KCNA6, KCNH6, KCNIP3, KCNJ10, KCNJ9, KCNQ3, KCTD20, KCTD4, KCTD7, KDF1, KDM2B, KDSR, KIAA0040, KIAA1217, KIAA1671, KIF16B, KIF1A, KIF1C, KIF21B, KIF26B, KIRREL3, KL, KLB, KLF12, KLF15, KLHDC2, KLHL20, KLHL25, KLHL5, KLKB1, KMO, KNCN, KNG1, KPNA7, KRT18, KRT8, KYAT1, KYNU, LAMB3, LAPTM4B, LARP4B, LARP6, LBP, LCN2, LCN9, LDAH, LDLRAD1, LDLRAD4, LEAP2, LECT2, LEMD1, LEPR, LGALS9, LGI1, LGI3, LHFPL7, LIMCH1, LIPC, LIPE, LIPG, LIPH, LLGL1, LMO3, LMO7, LMOD2, LMTK1, LNP1, LNX1, LPAR1, LPGAT1, LPIN2, LRBA, LRFN5, LRG1, LRIG2, LRIT2, LRMDA, LRP1, LRRC3, LRRC8D, LRRFIP1, LRRN1, LRRTM1, LRRTM2, LRRTM3, LRRTM4, LSAMP, LSM4, LSP1, LSR, LTB4R, LTB4R2, LY6G5B, LY6G6F, LYRM9, LYSMD2, LYVE1, MAB21L3, MACROD1, MAG, MAL2, MAN1A1, MAN1A2, MAOB, MAP1B, MAP2K6, MAP3K13, MAP3K15, MAP3K20, MAP4K3, MAP6, MAP7, MAPK10, MAPK8IP1, MAPT, MARCKSL1, MARK2, MASP1, MASP2, MAST3, MAST4, MAT1A, MBL2, MBNL1, MBNL3, MCAM, MCF2L, MCOLN2, MDGA2, ME1, MEAK7, MED26, MEGF6, MEP1B, MET, METAP1D, METRN, METTL23, MFSD1, MFSD2A, MGAM, MGAT1, MGAT3, MGLL, MGST2, MIA2, MICALL2, MITF, MKLN1, MKNK2, MKRN2OS, MLC1, MLEC, MLIP, MLXIPL, MMAB, MMD2, MMP11, MMP15, MMP17, MOBP, MOCOS, MOCS1, MOG, MOGAT1, MOXD1, MPC1, MPO, MPP2, MPV17L, MPZL2, MRPL22, MRPL23, MRTFB, MT2A, MT3, MTCL3, MTMR2, MTR, MTSS1, MTTP, MTUS1, MUC20, MYADM, MYH14, MYLK, MYLK4, MYO18A, MYO1B, MYO5B, MYO5C, NAA25, NACAD, NACC2, NADK, NADK2, NADSYN1, NAGS, NAIP, NALCN, NALF1, NAV1, NAV2, NAXD, NCAM1, NCAM2, NCK1, NCKAP5, NCMAP, NCOA4, NDEL1, NDP, NDRG4, NDUFA6, NDUFS2, NECAB2, NEDD4L, NEFL, NEGR1, NEK6, NET1, NFASC, NGEF, NHERF1, NHERF2, NHLRC3, NIPAL4, NIPSNAP1, NKX2-2, NKX6-2, NLGN3, NLN, NMRAL1, NOL4, NOTCH1, NPC1L1, NPNT, NPR3, NR0B2, NR1H4, NR1I2, NR1I3, NR2F6, NR3C1, NR5A2, NR6A1, NRXN1, NRXN2, NSG2, NSMCE2, NT5C2, NT5DC1, NTM, NTRK2, NTRK3, NUAK2, NUDT2, NUDT5, NUP210L, NUPR1, OBSL1, OCIAD2, ODF2, OIT3, OLIG1, OLIG2, OMG, ONECUT2, OPALIN, OPCML, OR10A6, ORAI2, OSBP2, OSBPL1A, OSBPL8, OSGIN1, OSMR, OTC, PADI2, PAH, PAK2, PAK5, PALM3, PANK3, PAQR5, PAQR7, PARP16, PARVB, PAX6, PBLD, PC, PCDH12, PCDH17, PCDHGA2, PCK1, PCSK1N, PCSK2, PDE1A, PDE1B, PDE4B, PDE4D, PDE6B, PDE6C, PDGFA, PDGFRA, PDLIM1, PDZK1, PDZK1IP1, PELP1, PEMT, PENK, PERP, PES1, PEX11G, PEX14, PEX5L, PFKFB1, PGAP6, PGLYRP2, PHACTR1, PHACTR2, PHF21B, PHLDB2, PHOSPHO1, PIK3C2B, PIK3C2G, PIP4K2B, PISD, PITPNM2, PKD2L1, PKLR, PLA1A, PLA2G12B, PLEC, PLEK, PLEKHA5, PLEKHA7, PLEKHB1, PLEKHG3, PLEKHG5, PLEKHG7, PLG, PLIN4, PLIN5, PLK2, PLLP, PLP1, PLPBP, PLPP2, PLS1, PLXNB2, PLXNB3, PNPLA2, PNRC2, POGLUT3, POLD4, PON1, PON3, POPDC3, POU2F1, POU3F3, POU3F4, PPA1, PPARG, PPDPFL, PPFIA1, PPIB, PPL, PPM1H, PPP1R13B, PPP1R1B, PPP1R1C, PPP2R2A, PPP2R2B, PPP2R2C, PRDM8, PRG4, PRKACB, PRKAR2A, PRKCZ, PRLR, PROC, PRODH2, PROK1, PROZ, PRPSAP1, PRPSAP2, PRR15, PRR18, PRR5L, PRRG4, PRRT1B, PRX, PSD2, PSD3, PSMA6, PSPH, PTGER3, PTMS, PTP4A2, PTP4A3, PTPDC1, PTPN12, PTPN6, PTPRE, PTPRT, PUS7, PVALEF, PXDC1, PXN, QPRT, QTMAN, R3HDM4, R3HDML, RAB11FIP1, RAB11FIP4, RAB17, RAB20, RAB30, RAB33A, RAB43, RAD21L1, RALGAPA1, RALY, RAP1GAP, RAPGEF1, RARA, RARRES2, RARS1, RASAL2, RASGRF1, RASGRP3, RASL10B, RASSF3, RASSF5, RBFOX1, RBM47, RBP2, RBPMS, RCAN1, RCAN2, RCBTB2, RCL1, RDH16, RDH5, REEP3, REG4, RER1, RFLNA, RFTN2, RFX7, RGCC, RGN, RGR, RGS3, RGS7BP, RHOC, RHOH, RIMBP2, RIPK4, RIPPLY1, RLBP1, RLN3, RMDN2, RNASE10, RNASE12, RNASE13, RNF126, RNF144B, RNF145, RNF152, RNF185, RNF186, RNF212, RNF212B, RNF220, RNPEPL1, RNPS1, RORB, RORC, ROS1, RPS4Y1, RPS6KA2, RRBP1, RSPH4A, RTKN, RTL9, RTN1, RTN4, RTP3, RUFY3, RWDD3, RXRA, RXRG, RYR3, S100A1, S1PR3, SAA2, SACK1G, SALL3, SAMM50, SARDH, SBNO2, SCAMP4, SCAP, SCARB1, SCD5, SCG3, SCHIP1, SCN2A, SCRG1, SDC1, SDC4, SDR42E1, SDSL, SEC11C, SEC14L2, SEC14L3, SEC14L4, SEC16B, SEC24A, SEC24C, SELENBP1, SELENOV, SEMA4D, SEMA4G, SERINC5, SERPINA1, SERPINA10, SERPINA11, SERPINA3, SERPINA4, SERPINA5, SERPINA6, SERPINA7, SERPINC1, SERPIND1, SERPINE1, SERPINE2, SERPINF1, SERPINF2, SESTD1, SFMBT2, SFT2D3, SGF29, SGK1, SGMS1, SH3BP2, SH3GL3, SH3KBP1, SH3PXD2A, SH3RF2, SH3TC1, SH3TC2, SHANK2, SHMT1, SHROOM1, SHROOM2, SHROOM3, SIAH3, SIGIRR, SIPA1L1, SIRAL2, SLC10A1, SLC11A1, SLC11A2, SLC15A2, SLC16A12, SLC16A7, SLC17A1, SLC17A2, SLC17A4, SLC17A9, SLC22A1, SLC22A2, SLC22A6, SLC22A7, SLC22A9, SLC23A1, SLC23A3, SLC24A2, SLC25A15, SLC25A22, SLC25A25, SLC25A34, SLC25A4, SLC25A42, SLC25A45, SLC25A47, SLC26A9, SLC27A2, SLC27A5, SLC29A1, SLC2A2, SLC30A10, SLC35A3, SLC35E2B, SLC38A3, SLC38A4, SLC38A7, SLC38A9, SLC39A14, SLC39A4, SLC39A5, SLC43A1, SLC43A2, SLC44A5, SLC45A1, SLC4A1, SLC51A, SLC51B, SLC5A1, SLC5A11, SLC5A9, SLC67A1, SLC6A1, SLC6A6, SLC6A8, SLC6A9, SLC7A9, SLC8A2, SLC8A3, SLCO1B3, SLCO4C1, SLFN11, SLITRK2, SMCO1, SMIM12, SMIM19, SMLR1, SMPD3, SMPDL3B, SNAI2, SNAP91, SNUPN, SNX10, SNX20, SNX29, SOAT2, SOBP, SOD3, SORBS1, SORBS3, SOWAHB, SOX1, SOX10, SOX11, SOX6, SOX8, SP140L, SP5, SPACA7, SPAG9, SPATA2, SPATC1, SPATS2L, SPG7, SPI1, SPIDR, SPIN2B, SPN, SPNS2, SPP2, SPRY3, SPSB1, SPTBN1, SRCIN1, SREK1, SRI, SRPRA, SRRM4, SRSF4, SSR1, ST6GAL1, ST6GALNAC3, ST8SIA1, ST8SIA5, STAP2, STARD3, STAT3, STAT5B, STBD1, STEAP3, STEAP4, STMN4, STN1, STON2, STOX2, STX1B, SULF1, SULT1A1, SULT1B1, SULT1C3, SULT2A1, SUPT20H, SUSD2, SVIL, SYNE2, SYNJ2, SYNPO, SYNPO2L, SYT1, SYT11, SYT17, SYT6, SYTL2, TAFA4, TAFA5, TANC1, TANC2, TAT, TBC1D12, TBC1D8, TBCEL, TBXAS1, TCF4, TCF7L2, TDO2, TDRD10, TDRKH, TECTA, TEK, TENM4, TENT4B, TEX14, TF, TFEB, TFR2, TGFBR2, THOP1, THPO, TIAM1, TIE1, TIRAP, TJP1, TJP2, TJP3, TKFC, TKTL2, TLDC2, TLR4, TM4SF4, TM4SF5, TM7SF2, TMC1, TMC5, TMCC2, TMCC3, TMCO2, TMEFF2, TMEM125, TMEM130, TMEM132B, TMEM132D, TMEM150B, TMEM171, TMEM178B, TMEM187, TMEM229A, TMEM244, TMEM25, TMEM278, TMEM45B, TMEM59L, TMEM63A, TMEM72, TMEM86B, TMEM97, TMIGD3, TMLHE, TMOD2, TMPRSS2, TMPRSS5, TMPRSS6, TMT1B, TNFAIP2, TNFAIP3, TNFRSF9, TNFSF18, TNK2, TNNI3, TNRC6A, TNS1, TNS3, TOLLIP, TOMM20, TOP1MT, TPM4, TPPP, TPPP3, TRAF3IP3, TRAK1, TRAM1L1, TRAPPC13, TRAPPC4, TRAT1, TRIB3, TRIM6, TRMT61A, TRMT61B, TRPM8, TSC22D3, TSC22D4, TSHZ2, TSPEAR, TSPO2, TST, TTBK1, TTC23, TTC3, TTC36, TTC39C, TTC4, TTC7A, TTLL9, TTR, TTYH1, TUBA1A, TUBA1C, TUBAL3, TUBB1, TUBB4A, TUNAR, TVP23A, TXNDC11, UBALD2, UBAP1, UBAP2, UBE3B, UEVLD, UGGT1, UGT1A1, UGT1A6, UGT2A1, UGT2B10, UGT3A2, UGT8, ULK1, UNC5CL, UNC79, UNC93A, UPB1, UPK2, UPP2, URAD, UROC1, UROS, USP2, USP25, USP54, USP6NL, USP7, VAMP8, VAV2, VAV3, VEPH1, VKORC1, VLDLR, VNN1, VSIG10, VSTM5, VTN, VWA2, VWA7, VWA8, VWCE, VXN, WAC, WDR20, WFDC2, WNK3, WNT7B, WSB2, WSCD1, XDH, XKR4, XPNPEP2, XPO7, XTBD1, YPEL2, ZBP1, ZBTB35, ZBTB38, ZBTB40, ZBTB43, ZBTB49, ZBTB7C, ZBTB9, ZC2HC1B, ZC3H12D, ZCCHC24, ZDHHC19, ZDHHC24, ZFAND6, ZHX3, ZKSCAN1, ZNF185, ZNF235, ZNF3, ZNF385B, ZNF407, ZNF507, ZNF565, ZNF583, ZNF74, ZNF8, ZRANB1, ZSCAN20
Column: 12864_2025_12252_MOESM8_ESM.xlsx-02_L_v_PFC-GeneID

Genes (1221): A4GALT, AASDH, ABCA2, ABCA9, ABCC1, ABCC5, ABCF2, ABLIM1, ABLIM2, ABRA, ACACB, ACKR3, ACO1, ACOT11, ACOT7, ACTA1, ACTN2, ACTN3, ACVR2B, ADAM19, ADAM23, ADAMTS14, ADAMTSL4, ADCY2, ADD2, ADGRB1, ADGRB3, ADIPOR2, ADPRHL1, ADRB2, ADSS1, AGBL1, AGER, AGL, AHDC1, AHNAK, AK1, AKAP14, AKR1C3, AKR1C4, AKT2, ALLC, ALPK2, ALPK3, ALPL, ALS2CL, AMER2, AMOT, AMOTL1, AMPD1, AMPD3, AMY2B, ANAPC1, ANGPTL4, ANGPTL8, ANK1, ANK2, ANKRD1, ANKRD10, ANKRD2, ANKRD23, ANKRD33B, ANKRD40CL, ANKRD52, ANKRD6, ANKS1B, ANO4, ANO7, ANO8, APBA2, APBB1, APBB2, APC2, APCDD1, APOBEC2, APOE, AQP7, ARAP1, ARAP2, ARFGAP2, ARHGAP23, ARHGAP33, ARHGAP39, ARHGAP6, ARHGEF1, ARHGEF10L, ARHGEF19, ARHGEF2, ARHGEF37, ARHGEF7, ARHGEF9, ARID5A, ARID5B, ARMCX6, ARPIN, ARSG, ART1, ART3, ASB10, ASB11, ASB12, ASB14, ASB15, ASB16, ASB18, ASB2, ASB5, ASB8, ASCL1, ASIC3, ASPH, ASTN1, ASXL2, ASXL3, ATCAY, ATF3, ATG16L2, ATP10B, ATP1A3, ATP1B4, ATP2A1, ATP2C1, ATP9A, ATXN7L2, BAIAP2, BAZ2A, BBOX1, BCAN, BCL6, BEST1, BEST3, BEST4, BFSP1, BLK, BLTP3A, BNIP3, BOLL, BPIFB2, BRCA2, BRINP1, BRSK2, BTBD17, BTC, CACNA1E, CACNA1S, CACNB1, CACNB3, CACNG1, CACNG3, CACNG6, CALML6, CAND2, CAPN3, CARNS1, CASQ1, CASQ2, CAST, CASZ1, CATIP, CAV3, CAVIN1, CAVIN4, CBFA2T3, CBLN4, CCDC169, CCDC197, CCDC69, CCDC8, CD36, CD44, CD81, CD82, CDC123, CDC42EP3, CDCA7L, CDH10, CDH11, CDH13, CDH15, CDH16, CDH19, CDH20, CDH6, CDH8, CEBPB, CEBPE, CELF2, CELF3, CELF6, CELSR3, CEND1, CEP85, CERCAM, CES4A, CFAP54, CHD9, CHKA, CHN2, CHRNA1, CHRNA9, CHRND, CIITA, CIMAP1C, CIMIP2B, CIT, CKM, CLCN1, CLDN11, CLDN19, CLDN20, CLIC5, CLIP1, CLSTN3, CMBL, CMIP, CMTM5, CMTM7, CMYA5, CNKSR3, CNTN1, CNTN2, CNTNAP2, CNTNAP4, COG7, COL12A1, COL27A1, COL8A2, COL9A2, COQ8A, CORO6, COX6A2, CPNE2, CPT1B, CRACD, CRADD, CREB3L4, CREM, CRHR2, CRMP1, CS, CSDC2, CSGALNACT1, CSMD1, CSMD2, CSMD3, CSNK1D, CSPG4, CSRP3, CTNNA3, CTNNBIP1, CTNND2, CTSB, CTSK, CTXND1, CX3CL1, CYB5R1, CYP39A1, CYTH3, DAB2IP, DAG1, DCAF4, DCAKD, DCC, DCT, DCTN1, DCUN1D2, DDC, DDIT4L, DENND1B, DENND2C, DES, DESI2, DGKD, DGKI, DHRS7C, DISP1, DISP3, DIXDC1, DKK4, DLGAP4, DMAC2, DMD, DNAJC6, DNER, DNPEP, DOCK7, DOK4, DOT1L, DPP10, DPP6, DPYSL5, DSCAML1, DTHD1, DUSP26, DUSP29, DVL1, DYSF, EBF3, EDA2R, EDIL3, EDN2, EEF1A2, EEF1D, EHBP1L1, EIF5A, ELAVL3, ELF1, ELL, ELMO1, ELP5, EMC9, EML1, EML2, ENAH, ENPEP, ENPP6, ENTPD2, ENTREP2, EOGT, EPB41L1, EPHA10, EPHX4, ERBB3, ERGIC1, ERMN, ESR1, ESRRB, ESRRG, ETS2, EVI2A, EXTL1, EYA4, FAIM2, FAM107B, FAM135B, FAM167A, FAM171A1, FAM43B, FBP2, FBXL16, FBXL22, FBXO32, FBXO40, FBXW7, FCGRT, FCHO1, FCRLA, FEZ1, FGF12, FGF14, FGF17, FGF6, FHIP1A, FHL3, FHOD3, FILIP1, FILIP1L, FITM1, FLNC, FNDC3A, FOS, FOXK1, FOXN3, FOXO6, FOXP1, FOXP2, FRMD3, FRY, FSTL5, FUT2, FXR1, FXR2, FXYD1, FXYD3, FXYD4, FYCO1, FZD7, G3BP2, GABBR2, GABRA2, GABRB3, GABRG1, GADL1, GAL3ST1, GALNT1, GALNT13, GALNT6, GALR3, GAPDH, GAPDHS, GARNL3, GBX1, GDAP1L1, GDF10, GFAP, GFOD1, GGTA1, GIPC2, GJA8, GJC2, GJD3, GLDC, GLRB, GLT8D2, GNAT1, GNG12, GNPTAB, GORASP1, GPAM, GPAT4, GPC4, GPM6A, GPR157, GPR17, GPR19, GPR85, GPRC5C, GPSM1, GPT, GPX2, GPX7, GRAMD1A, GRAMD1B, GRAMD4, GRB10, GRIA1, GRIA2, GRID2, GRIK1, GRIK2, GRIK4, GRIP2, GRM1, GRM3, GRM7, GSDMB, GSTA1, GTF2E1, GTF2IRD1, GYPC, HAPLN1, HAPLN2, HBEGF, HDAC7, HEPACAM, HHAT, HHATL, HHIP, HJV, HOMER2, HOOK2, HOXA10, HOXA3, HOXA4, HOXA5, HOXA6, HOXA7, HOXA9, HOXC10, HOXC11, HOXC6, HOXC9, HOXD10, HOXD4, HOXD8, HPCAL4, HPDL, HRC, HS3ST5, HSPB3, HSPB7, HTR3A, IGF1R, IGFN1, IGLON5, IGSF21, IKBKG, IL15RA, IL4R, IP6K3, IQSEC1, IRX3, IRX5, ISL1, ITGA2B, ITGB1BP2, ITGB6, ITIH4, ITPRID1, JAK3, JAKMIP2, JAKMIP3, JMJD1C, JOSD2, JPH2, JSRP1, KALRN, KAZN, KBTBD12, KBTBD13, KCNA2, KCNA6, KCNA7, KCNIP2, KCNIP3, KCNJ10, KCNJ11, KCNJ16, KCNJ5, KCNJ9, KCNN3, KCNQ4, KCNV1, KCTD4, KCTD7, KIAA0232, KIAA0408, KIAA0930, KIAA1217, KIF1A, KIF1C, KIF26B, KIFC3, KIRREL3, KLHDC3, KLHDC4, KLHL13, KLHL20, KLHL29, KLHL30, KLHL31, KLHL33, KLHL34, KLHL38, KLHL40, KLHL41, KLHL5, KNCN, KRABD3, KREMEN1, KRT13, KRT222, KRT80, KSR1, KY, L1CAM, LARP4B, LAYN, LBX1, LCK, LCN9, LDB3, LDLRAD4, LEMD1, LGI3, LHB, LHFPL3, LIMCH1, LIMS1, LIMS2, LMCD1, LMO3, LMO7, LMOD2, LMOD3, LNP1, LNPEP, LOXL4, LPAR1, LPIN1, LPIN3, LPL, LPP, LRIT2, LRRC14B, LRRC2, LRRC20, LRRC30, LRRC38, LRRC39, LRRC3C, LRRC52, LRRFIP1, LRRTM1, LRRTM2, LRRTM3, LRRTM4, LSAMP, LSM14B, LSMEM1, LSP1, LY6G6F, LYSMD2, MACF1, MACROD1, MADD, MAFG, MAG, MAMSTR, MAP2K4, MAP2K6, MAP3K14, MAP3K20, MAP3K7CL, MAP4, MAP4K3, MAP6, MAP7, MAPK10, MAPK4, MAPK8IP1, MAPRE2, MAPRE3, MAPT, MARCHF10, MARCHF8, MARCKSL1, MAST2, MAST3, MAST4, MAU2, MB, MBNL1, MCF2L, MDGA2, ME3, MEF2C, MEF2D, MEOX1, MET, METRN, METTL21C, MFSD2A, MGAT1, MGAT3, MGLL, MGST2, MIB2, MKRN2OS, MLF1, MLIP, MLXIPL, MOBP, MOCS1, MOG, MRLN, MRPL14, MRPL28, MRTFA, MSANTD2, MSLN, MSRB3, MSS51, MTCL3, MTMR2, MTMR3, MUC20, MUSTN1, MVB12B, MYADML2, MYBPC1, MYBPC2, MYF6, MYH1, MYH2, MYH7, MYH7B, MYL1, MYL11, MYL12A, MYL2, MYLK2, MYLK3, MYLK4, MYMK, MYO15B, MYO18A, MYO18B, MYO5B, MYOD1, MYOG, MYOM1, MYOM2, MYOM3, MYOT, MYOZ1, MYOZ2, MYOZ3, MYPN, NAA80, NACAD, NACC2, NALF1, NAV1, NCAM2, NCOR1, NDP, NDUFS2, NEB, NEDD4L, NEFL, NEFM, NEGR1, NEURL1, NEXN, NFASC, NFYC, NKX2-2, NKX6-2, NLGN3, NLN, NMRK2, NOL4, NOS1, NPB, NPR3, NR1D2, NR4A1, NRAP, NRG2, NRP1, NRXN1, NRXN2, NT5C1A, NT5C2, NTF4, NTM, NTMT2, NUDT5, NUP210L, OLIG1, OLIG2, OMG, OPALIN, OPCML, OPN1LW, OR51E2, OSMR, OSR2, OTOF, P2RX5, PABPC4, PABPN1L, PACSIN3, PADI2, PAG1, PAK2, PAK5, PALLD, PANK1, PARVB, PAX6, PC, PCBP2, PCDH10, PCDH17, PCDH8, PCDHA13, PCDHGA2, PCLO, PCNX2, PCOLCE, PCSK1N, PCSK2, PCYT1B, PDE1A, PDE2A, PDE4A, PDE4C, PDE4DIP, PDE7A, PDE7B, PDE8A, PDGFA, PDK4, PDLIM1, PDLIM5, PEBP4, PENK, PERM1, PFKFB1, PFKFB2, PFKM, PGM1, PGM5, PGPEP1, PGPEP1L, PHACTR1, PHF12, PHKG1, PHTF2, PHYHIPL, PI4KB, PIGZ, PIK3IP1, PIP4K2B, PISD, PITX1, PITX2, PKD2L2, PKIA, PLA2G4E, PLAAT1, PLAGL2, PLBD1, PLCD4, PLCH1, PLEC, PLEKHD1, PLEKHH1, PLEKHH3, PLIN4, PLIN5, PLLP, PLN, PLP1, PLXNA2, PLXNB3, PMEPA1, PMP22, PNMT, PNPLA1, PON3, POPDC1, POPDC2, POPDC3, POU2F1, POU3F2, POU3F3, POU3F4, PPARGC1A, PPDPF, PPDPFL, PPIA, PPM1J, PPP1R12B, PPP1R27, PPP1R3A, PPP1R3B, PPP2CA, PPP2R2B, PPP2R3A, PRDM8, PRKAA1, PRKAA2, PRKAG2, PRKAG3, PRKAR1A, PRKCQ, PRKCZ, PRKG1, PRLR, PRMT1, PROB1, PROM1, PRR33, PRR5L, PRX, PSD2, PSD3, PSEN1, PSMB10, PTP4A2, PTP4A3, PTPDC1, PTPRN, PUS7, PXN, PYGB, PYGM, QRICH2, QTMAN, RAB33A, RAB39A, RAB39B, RAB5A, RAB7A, RAB9A, RALGAPA1, RAP1GAP, RAPGEF1, RAPSN, RARA, RARB, RASAL2, RASGRF1, RASGRP2, RASGRP3, RASGRP4, RBFOX1, RBFOX2, RBM20, RBM24, RCAN1, RCAN2, RCSD1, RD3, RETREG1, RFX2, RGCC, RGR, RGS3, RIMS1, RIPOR1, RIPPLY1, RLBP1, RNF123, RNF130, RNF144A, RNF152, RNF186, ROCK2, RPE65, RPL3L, RPS6KA2, RPS6KA3, RRAD, RRAS2, RREB1, RTL1, RTN1, RTN2, RUFY3, RUSC2, RXRG, RYR1, SACS, SALL1, SALL3, SAMD4A, SBK2, SBK3, SBSN, SC5D, SCAMP4, SCG3, SCGB1A1, SCHIP1, SCN1B, SCN4A, SCN8A, SCNN1G, SCRG1, SDAD1, SEC11C, SEC14L2, SEMA3F, SEMA4B, SEMA4D, SEMA6C, SEPTIN14, SEPTIN4, SERINC2, SERPINB8, SERPINE2, SGCA, SGCG, SGK2, SH2D4B, SH3BGR, SH3BP4, SH3BP5, SH3GL3, SH3PXD2A, SH3RF2, SHC3, SHISA9, SHMT1, SHROOM2, SHROOM3, SHTN1, SIAH3, SIPA1L1, SIX1, SIX2, SIX4, SLC12A3, SLC13A2, SLC13A3, SLC14A2, SLC16A3, SLC16A5, SLC23A1, SLC24A2, SLC25A25, SLC25A34, SLC25A42, SLC29A1, SLC29A2, SLC2A4, SLC35E4, SLC37A4, SLC38A4, SLC39A10, SLC41A3, SLC44A2, SLC45A1, SLC45A3, SLC4A7, SLC4A8, SLC5A11, SLC6A1, SLC6A11, SLC6A2, SLC6A9, SLC7A4, SLC8A3, SLC9A5, SLCO1A2, SLITRK1, SLITRK3, SLMAP, SLN, SMARCD3, SMCO1, SMG6, SMIM19, SMPD3, SMPX, SMTNL1, SMTNL2, SNAI3, SNAP91, SNCA, SNTB1, SNUPN, SNX29, SORBS1, SORBS3, SOX10, SOX21, SOX6, SPACA7, SPATA13, SPATA4, SPATC1, SPEG, SPPL2A, SPTB, SRCIN1, SRL, SRPRA, SSBP4, ST3GAL2, ST3GAL3, ST3GAL6, STAC3, STAMBPL1, STARD3, STAT5B, STBD1, STC2, STMN4, STON2, STX1B, SULT4A1, SUN1, SVIL, SYBU, SYNE2, SYNJ2, SYNM, SYNPO, SYNPO2L, SYPL2, SYS1, SYT1, SYT13, TACC2, TAFA5, TANGO6, TBC1D12, TBC1D14, TBC1D2B, TBX1, TBX15, TCAP, TCEA3, TCF4, TDRKH, TEAD1, TEAD4, TECTA, TENM4, TEX14, TF, TFDP2, TFEB, TGM1, TIAM1, TIAM2, TJP1, TJP2, TMBIM6, TMC1, TMC5, TMCC1, TMCC2, TMCC3, TMEFF2, TMEM102, TMEM125, TMEM130, TMEM132B, TMEM132D, TMEM139, TMEM144, TMEM164, TMEM178B, TMEM182, TMEM185A, TMEM201, TMEM229A, TMEM229B, TMEM233, TMEM236, TMEM52, TMEM63A, TMEM98, TMOD4, TMPRSS5, TMT1B, TNKS2, TNNC1, TNNC2, TNNI1, TNNI2, TNNT1, TNNT3, TP53INP2, TP63, TPM1, TPM2, TPM3, TPST1, TRAF3IP2, TRAF3IP3, TRAF5, TRAPPC3, TRDN, TRIB1, TRIM31, TRIM45, TRIM54, TRIM55, TRIM63, TRIM7, TRIM72, TRMT10A, TRPM4, TSC22D4, TSPO2, TSPOAP1, TTBK1, TTC34, TTC36, TTC9, TTN, TTYH1, TUBA8, TUBB4A, TUBB4B, TUT4, TWF2, TXLNB, TXNDC8, UBA3, UBALD1, UBE2G1, UBE2V1, UBE3A, UBE4A, UBN1, UCKL1, UCP3, UGT8, ULK1, UNC45B, UNC5CL, UNC79, UNC93A, USP13, USP2, USP28, USP6NL, UTP11, UTRN, VAPB, VGLL2, VILL, VNN1, VSTM2A, VWA7, VWA8, WBP1L, WDR20, WFDC1, WFIKKN2, WNK1, WNK3, WNT4, XDH, XIRP1, XIRP2, XKR4, YBX2, YBX3, YIPF7, ZBTB25, ZBTB49, ZIC4, ZKSCAN1, ZMYND11, ZNF3, ZNF366, ZNF385B, ZNF583, ZNF629, ZNF750, ZNF768, ZSCAN20
Column: 12864_2025_12252_MOESM8_ESM.xlsx-03_PFC_v_SM-GeneID

Paper: PMC12771847 (part 2 of 2)
